Source: Rummagene, which extracts columns of genes from supplementary tables. Genes are given as human symbols even where the study used another organism, and not in the table's order.

Genes (40): ADAM19 ANGPTL4 AREG BATF3 BAZ2A BCAP29 CDC50A CEND1 CGA CLDN11 CPXM1 CTDSPL CYBRD1 DEPTOR DGCR2 DNAJC11 EMC10 ERLIN2 FAM131B IL11 INMT KCTD10 KCTD4 LIF LOC728392 MPZL3 MTAP NECTIN2 PALM3 PKIA PLCH1 RDX RP2 SCML1 SNRPC STBD1 SUDS3 SWAP70 TFPI2 ZBED2
Column: 12958_2020_Article_590.nxml--Gene_family
Caption: As shown in Table **1**  List of mRNAs aberrantly expressed in miR-100-5p-transfected NESCs(A) Upregulated mRNAsCytokineIL11LIFRP2Growth factorPeptidaseCPXM1EnzymeCYBRD1MTAPTranscription regulatorSCML1BATF3Transmembrane receptorPVRL2TransporterBCAP29OtherPKIAPALM3CEND1EMC10ERLIN2TFPI2RDXFAM131BSWAP70LOC728392STBD1SNRPCANGPTL4Null(B) Downregulated mRNAsPLCH1INMTIon channelKCTD4KCTD10KinaseADAM19PhosphataseBAZ2AMPZL3ZBED2SUDS3CGATMEM30ADGCR2CTDSPLDEPTORDNAJC11CLDN11PROSER2-AS1AREG

Paper: PMC7161200
